Gene lists read by software from the paper's tables and supplementary files (Rummagene). Names were converted to human gene symbols, whatever the organism studied; row order is not kept.

Genes (21): NFATC1, LPL, ERBB2, NFKB2, GAPDH, MTOR, IL6, SLC27A1, RELA, PIK3CA, TRAF6, MAP3K14, RELB, CDKN1A, MARVELD1, FASN, IKBKB, SCD, FABP4, CD36, NFKB1
Column: FSB2-39-e70789-s001.xlsx-Table_S1-Table_S1_Quantitative_real-time_PCR_qRT-PCR_primer_information_for_NFKB2_GAPDH_MAVADL1_and_17_lipid_related_genes

Paper: PMC12210100
